Gene lists read by software from the paper's tables and supplementary files (Rummagene). Names were converted to human gene symbols, whatever the organism studied; row order is not kept.

Genes (5): CSN1S1 CSN2 CYCS LALBA TF
Column: 1471-2105-12-S1-S46.nxml--Protein
Caption: the approximated H/L ratios except for the cases of CYCS in Set1 experiment (Table **3**)  Comparison between approximated H/L ratios and computed H/L ratiosapproximated H/LLALBACSN2TFCSN1S1CSN1S2CYCSLGB

Paper: PMC3044303
